Paper: PMC11106323
Source: Rummagene, which extracts columns of genes from supplementary tables. Genes are given as human symbols even where the study used another organism, and not in the table's order.

Column: 41598_2024_Article_62461.nxml-Table_1-Gene
Genes (10): AKT1 IL1B GSK3B EGFR CASP3 NFKBIA MMP2 SRC CCND1 MMP9

Column: 41598_2024_Article_62461.nxml-Table_2-Target
Genes (6): IL1B CASP3 AKT1 SRC MMP9 EGFR
